Gene lists read by software from the paper's tables and supplementary files (Rummagene). Names were converted to human gene symbols, whatever the organism studied; row order is not kept.

Genes (9): ADAMTS16 ADAMTS19 ADAMTS5 GATA4 GATA6 NOS3 NOTCH1 PALMD ROBO4
Column: main.nxml-Table_5-Gene

Paper: PMC12081278
